Gene lists read by software from the paper's tables and supplementary files (Rummagene). Names were converted to human gene symbols, whatever the organism studied; row order is not kept.

Genes (18): COXFA4L2 FXYD2 HES5 HMGB2 IGDCC3 IGF1 LHX1 MSX1 NPHS2 OSR2 PLP1 POU3F2 PRTG SHISA3 SPOCK3 TAGLN TAGLN3 TOP2A
Column: main.nxml--Marker_genes

Paper: PMC10220269
